Source: Rummagene, which extracts columns of genes from supplementary tables. Genes are given as human symbols even where the study used another organism, and not in the table's order.

Genes (10): SETD2, CAT, TBP, IL2, CYBB, NOS3, NOS1, HMOX1, IL1B, NOX1
Column: OMCL2019-9736047.nxml--Gene

Paper: PMC6954472
